Paper: PMC11892220
Source: Rummagene, which extracts columns of genes from supplementary tables. Genes are given as human symbols even where the study used another organism, and not in the table's order.

Column: 12575_2025_270_MOESM2_ESM.xlsx-Sheet1-Merge_genes
Genes (700): AAK1 ABCC5 ABHD12 ABL2 ACTN4 ACVRL1 ADAR ADH1A ADH1B ADH4 ADIPOR1 ADISSP ADPGK ADRM1 AHSA1 AIMP1 AK6 AKR1C3 ALB ALCAM ALDOA ALG3 AMDHD2 ANAPC11 ANXA11 ANXA2 AP2M1 AP3S1 APEX1 APH1A APIP APOC2 APRT ARF3 ARF5 ARGLU1 ARPC3 ARPC5 ASPSCR1 ASS1 ATOX1 ATP1B3 ATP2A2 ATP6AP1 ATP6V0A1 ATP6V0E1 ATP6V1C1 ATP6V1F ATRAID BABAM1 BANF1 BBLN BCAP31 BCAT1 BID BLOC1S1 BLVRA BOP1 BROX BSG C12orf57 C19orf53 C1orf56 C6orf62 CACYBP CALM3 CALR CALU CANX CAPNS1 CARD19 CARD8 CBX3 CCDC107 CCDC124 CCDC167 CCDC88A CCT2 CCT3 CCT5 CCT6A CD151 CD4 CD58 CD5L CD63 CDC42SE1 CDK5RAP3 CETP CFL1 CHCHD6 CHLSN CHMP2A CHMP4B CIRBP CKS1B CKS2 CLIC1 CLN6 CLPTM1 CLTA CLTC CMSS1 CNIH4 CNPY2 COA3 COA4 COA6 COLGALT1 COMMD5 COPE COPS5 CORO1B COX6B1 COX6C COX8A COXFA4L2 CPNE1 CPQ CRELD2 CRTAP CSNK1D CSNK2B CSRNP1 CSTB CTDNEP1 CTNNA1 CTNNBL1 CTSA CTTN CUTA CXCL12 CYB5R1 CYC1 CYCS CYP2C9 CYP3A4 CYSTM1 DAD1 DBNL DCAF7 DCK DCTN2 DDAH2 DDIT3 DDOST DDX39A DDX46 DEGS1 DNAJB11 DNAJB6 DNASE1L3 DNPH1 DRAM2 DUSP23 DUT DYNLL1 DYNLRB1 EEF1D EGR1 EIF2S2 EIF2S3 EIF3D EIF3E EIF3G EIF3H EIF3K EIF4A3 EIF6 EMC2 EMG1 ENO1 ENTPD1 ENY2 ERCC1 ERGIC3 ERLEC1 EWSR1 EXOSC4 FABP5 FAM13A FAM50A FBL FBP1 FCGR2B FCN3 FDPS FKBP11 FKBP1A FLOT1 FOS FOSB FTH1 G6PD GADD45GIP1 GAPDH GBP2 GGA1 GGNBP2 GLB1 GLMP GNAS GNPDA1 GNS GPAA1 GPBP1 GPC3 GPI GPS1 GRB2 GRINA GRN GSDMD GUK1 HCFC1R1 HES4 HEXA HEXB HIGD2A HM13 HMGA1 HMGB2 HMGN1 HMGN2 HNRNPA1 HNRNPA2B1 HNRNPAB HNRNPR HNRNPUL1 HP HPX HSF1 HSP90AA1 HSP90AB1 HSP90B1 HSPA1A HSPA4 HSPA5 HSPB1 HSPE1 HSPH1 HTATIP2 HYAL2 IER3IP1 IER5 IFRD1 IGBP1 ILF2 IRF2BP2 ITGB1BP1 ITLN1 ITPA JOSD2 JTB KDELR1 KLF13 KPNB1 KRT10 KXD1 LAGE3 LAMTOR1 LAMTOR2 LAMTOR4 LAMTOR5 LASP1 LILRA5 LILRB5 LMAN2 LMNA LMNB1 LRRC59 LSM2 LSM4 LSM7 LSM8 LUC7L3 LY6E LYPLAL1 LYSET LYVE1 MAD2L2 MAF1 MANF MARCO MAT1A MBOAT7 MCOLN1 MCUR1 MDK MDM4 MEA1 METTL21A METTL23 METTL9 MIEN1 MIF4GD MIIP MLEC MOB3A MPC2 MPHOSPH6 MRPL13 MRPL14 MRPL18 MRPL21 MRPL22 MRPL23 MRPL24 MRPL27 MRPL47 MRPL51 MRPL52 MRPL55 MRPS12 MRPS21 MRPS23 MRPS34 MRPS7 MSI2 MT1E MT1F MT1G MT1H MT1M MT1X MT2A MTCH1 MTDH MTX1 MVB12A MYDGF MYO9B MZT2A MZT2B NAA10 NACA NAP1L1 NDUFA1 NDUFA11 NDUFA2 NDUFA6 NDUFA8 NDUFB3 NDUFB7 NDUFB9 NDUFS6 NEDD8 NELFE NENF NFKB2 NHERF1 NHP2 NME1 NME3 NOL7 NONO NOPCHAP1 NPC2 NPM1 NQO1 NRBP1 NSFL1C NSL1 NT5C NUCB2 NUCKS1 NUDT1 NUDT14 NUDT5 NUPR1 NUTF2 OAZ1 OGT ORMDL1 ORMDL2 OST4 OXA1L OXLD1 PA2G4 PABPC1 PABPN1 PAK1 PAPSS1 PARL PARP1 PCK1 PDCD5 PDCL3 PDIA3 PDXK PDZD11 PECAM1 PFDN1 PFDN2 PFDN6 PGK1 PGLS PHB1 PHLDA1 PHPT1 PIGT PKM PLAC8 PLAU PLG PLGRKT PLOD1 PLVAP PLXND1 PMVK POLD4 POLR2F POLR2G POLR2H POLR2J POLR2K POLR2L PON2 PPIA PPIB PPP1CC PPP1R16A PPP1R2 PRDX1 PRELID1 PRKCD PRKCSH PRPF6 PRRC2C PSMA1 PSMA6 PSMB3 PSMB4 PSMB5 PSMC4 PSMC5 PSMD11 PSMD14 PSMD2 PSMD3 PSMD4 PSME2 PTBP1 PTBP3 PTMA PTTG1 PUF60 RAB10 RAB13 RAB4A RAB5C RABGGTB RAC1 RALA RALBP1 RALY RASGEF1B RASSF4 RBBP7 RBCK1 RBM17 RBM3 RBM39 RBM42 RBM8A RBMX RBP7 RBX1 RCAN1 RGS5 RHBDF2 RHEB RHOA RHOC RIT1 RNASEH2B RND3 RNF181 RNF213 RNPEP RNPS1 ROMO1 RPL10 RPL10A RPL13A RPL14 RPL17 RPL18 RPL18A RPL19 RPL22L1 RPL23 RPL23A RPL26L1 RPL27 RPL27A RPL28 RPL30 RPL31 RPL32 RPL35 RPL35A RPL36 RPL37 RPL37A RPL38 RPL39 RPL4 RPL5 RPL6 RPL7 RPL7A RPL8 RPL9 RPLP0 RPLP1 RPLP2 RPN2 RPS10 RPS11 RPS14 RPS15 RPS15A RPS16 RPS17 RPS18 RPS19 RPS19BP1 RPS2 RPS20 RPS21 RPS23 RPS24 RPS27 RPS27A RPS28 RPS3 RPS3A RPS4X RPS5 RPS6 RPS7 RPS8 RPSA RSRP1 S100A10 SAP30BP SDCCAG8 SDF2L1 SEC11C SEC61A1 SEC61G SERPINB6 SERPINH1 SF3B6 SFT2D2 SHARPIN SHKBP1 SIGLEC7 SLBP SLC17A5 SLC25A39 SLC25A6 SLC26A2 SLC35B1 SLC35F6 SLC38A6 SLC4A2 SMS SMYD3 SNAPIN SNF8 SNRNP70 SNRPB SNRPB2 SNRPC SNRPD2 SNRPE SNRPF SNRPG SNU13 SNX27 SNX8 SPAG4 SPARC SPARCL1 SPCS1 SPCS2 SPON2 SQSTM1 SRA1 SRGAP2 SRP9 SRPRB SSB SSBP4 SSH2 SSR1 SSR3 SSR4 STIP1 STMN1 SUB1 SUMF2 SUMO2 SVIP SWAP70 SYNGR2 SYPL1 TAF1D TAF9 TAGLN2 TALDO1 TAPBP TATDN1 TBCB TCEA1 TCP1 TDO2 TDP2 TFG TFRC TIMD4 TIMM13 TIMM17A TKT TMCO1 TMED9 TMEM147 TMEM14A TMEM160 TMEM165 TMEM167A TMEM258 TMEM38B TMEM50A TMEM70 TNFRSF4 TOMM20 TPD52 TPM3 TPR TPRKB TRAM1 TRAPPC1 TREM2 TRMT1 TRMT112 TSEN34 TTC1 TTI1 TTYH3 TUBA1B TUBB TUBB4B TUSC2 TXN TXNL4A TXNRD1 UBA52 UBE2C UBE2D2 UBE2I UBL5 UBXN1 UBXN11 UNC93B1 UQCC2 UQCC3 UQCC5 UQCR11 UQCRB UQCRH USP11 USP36 UTP18 VAMP5 VAT1 VDAC1 VMA12 VMA21 VMP1 VOPP1 VPS25 VPS28 WASF2 WDR45B WDR75 YIF1B YWHAG YWHAH ZFAND2A ZFP36 ZFTRAF1 ZMAT2 ZNF189 ZNF428 ZNF524 ZNF581 ZNF706

Column: 12575_2025_270_MOESM3_ESM.xlsx-Sheet1-id
Genes (197): ABCC5 AHSA1 AK6 AKR1C3 ALDOA ANXA2 APEX1 ATP1B3 ATP6V0E1 ATP6V1C1 BANF1 BCAT1 CACYBP CBX3 CCDC124 CCDC88A CCT2 CCT3 CCT5 CCT6A CD58 CFL1 CKS2 CLTA CMSS1 COA4 COLGALT1 COPS5 CSTB CTSA DAD1 DBNL DCK DCTN2 DDOST DNAJB6 DRAM2 DUSP23 DYNLL1 EIF2S2 EIF2S3 EIF3D EIF4A3 EMG1 ENO1 ENY2 ERGIC3 EWSR1 FABP5 FCGR2B FKBP1A G6PD GNPDA1 GPS1 GRN GUK1 HEXB HMGA1 HMGB2 HNRNPA2B1 HNRNPAB HNRNPR HSF1 HSP90AA1 HSPA4 HSPE1 HSPH1 HTATIP2 IER3IP1 IER5 ILF2 ITGB1BP1 ITLN1 KDELR1 KPNB1 LAMTOR5 LMAN2 LMNB1 LYSET MAD2L2 MBOAT7 METTL21A MPHOSPH6 MRPL13 MRPL18 MRPL22 MRPL47 MRPS7 MTCH1 NACA NAP1L1 NDUFB3 NHERF1 NHP2 NONO NPC2 NPM1 NQO1 NRBP1 OST4 OXA1L PA2G4 PABPC1 PAPSS1 PDCL3 PDZD11 PFDN1 PFDN2 PGK1 PLAC8 PLOD1 POLR2G POLR2H POLR2K PPIA PPP1R16A PRDX1 PRELID1 PSMB5 PSMD14 PSMD2 PTMA PTTG1 PUF60 RAB10 RABGGTB RAC1 RALA RBBP7 RBM17 RBX1 RHEB RHOC RIT1 RPL26L1 RPL5 RPN2 RPS8 S100A10 SEC61A1 SF3B6 SLC25A39 SLC35F6 SLC38A6 SLC4A2 SMS SNRPB SNRPB2 SNRPF SNRPG SNU13 SNX8 SPAG4 SQSTM1 SRGAP2 SRPRB SSB SSR1 SSR3 STIP1 STMN1 TAF9 TAGLN2 TALDO1 TBCB TCP1 TDP2 TFRC TKT TMCO1 TMED9 TMEM165 TMEM167A TMEM50A TMEM70 TPM3 TPRKB TRMT1 TRMT112 TSEN34 TTC1 TTI1 TTYH3 TUBA1B TXNRD1 UBE2C UBE2D2 UQCRH VDAC1 VMA21 WASF2 WDR45B WDR75 YIF1B YWHAH ZFTRAF1 ZMAT2

Column: 12575_2025_270_MOESM5_ESM.xlsx-Sheet1-id
Genes (8): AK6 CCT5 G6PD HEXB SMS SQSTM1 TXNRD1 UQCRH
